Paper: PMC11089003 (part 6 of 10)
Source: Rummagene, which extracts columns of genes from supplementary tables. Genes are given as human symbols even where the study used another organism, and not in the table's order.

Column: 41593_2024_1600_MOESM5_ESM.xlsx-oAbvsScr-gene
Genes (2277): RIF1 ZNF710 ACP2 USP53 ABCG1 BNIP3L PCMTD1 CCL2 YWHAB S100A8 EMP3 MSI2 CCPG1 NRP2 ILK ALDOA YBX3 LGMN UVRAG CLEC7A HNRNPA2B1 SCPEP1 PRELID1 TM9SF2 BIRC3 SCN1B CEBPD TRANK1 SSH1 NEK6 IFIT2 FCER1G ST3GAL6 HNRNPC IKZF1 CNIH1 KIF26B PISD ADI1 ARPC5L LUC7L3 WDR11 PSMD8 POLB SH2B2 SOCS3 FFAR4 HP1BP3 ATP5MC2 RPRD2 TOR3A EIF4A2 CANX FAM50A TUBB4B PTPRJ GRN CD163 APOO ZMYND8 RAB27A ISG15 TMEM176B SPECC1 ATF4 COA4 U2AF1 RPL19 RPL23 BCL2A1 CCT3 ARF4 ARGLU1 TNFRSF4 CYCS CIAO2A FRMD4B STRBP SLC12A5 ARRB2 TLR4 CALR TUBA1A PSMD14 SLC11A2 AURKAIP1 TLN2 RRS1 FAM133B COMT CCL4 FLI1 TMEM14B ARHGEF6 NCK2 RANBP1 TUT4 PPP1R15A JKAMP DACT1 FKBP14 HDAC8 CHMP1B MRPL52 PRKCB ITGAV CD48 PSTPIP2 MAT2B CD4 CCDC47 SLC43A2 YPEL5 PLCL2 SOS2 GPR137B HNRNPAB WWOX RSL1D1 SCO2 FBXO11 KIF20B CEBPB ARHGAP22 UNC93B1 ORMDL2 GALNT2 QPRT PLTP TIMP1 GSTM3 CEBPA VDAC2 CD36 NAP1L1 RPL35 NABP1 MXD4 RAP2B ITM2C RIN2 RUNX1 GADD45B SSR3 STAT2 UBC PIM1 C2 DDT TMED9 PELO TM6SF1 GSN CCL3 FMNL1 SDK1 C12orf75 UBE2S ITGA6 KCNE3 MAPK1IP1L CEPT1 SEC61G CCT7 GIMAP7 IPCEF1 ATF5 MRPL33 NAA50 ANKRD12 MAGOH ETV3 TIFA LRP4 RNASET2 ATRN OAS3 TXNL4A PHF3 RRP15 AFF3 SLC52A2 CAT EZH1 LMO4 TOMM40 PDCD4 DNAJC7 ARL8B EIF2AK2 RBL2 RGS16 HAVCR2 ATP1B1 GOSR1 GRB2 TCP1 CASP1 LYRM4 SRP54 TMIGD3 IFNAR1 TYMP ELF2 GMFG PICALM TBC1D12 UBE2J1 PDCD11 ZNRF3 MFSD2A ESF1 SET HLA-DMB PPT1 HIF1A HSP90AB1 CHI3L2 CD7 TMEM9B SCARB1 COXFA4L3 RBM8A FES MRPS10 CDK19 FRAT2 HNRNPH1 GIMAP2 OCIAD1 AKAP13 LEO1 SRGN TMSB10 GNAS DCAF13 GRINA REEP3 OFD1 CYFIP1 ZPR1 TARS1 RBM19 ZBTB7B USP10 ATP6V0B RSBN1L IRF2BP2 ALCAM LAMTOR5 DHX15 PSME2 POLR2H TAPBP RNF13 BMF OSBPL8 MYO9B MTUS1 ACTR3 RAB32 CPEB4 PSMD12 DST OXR1 ING4 CAP1 RASSF8 SLAMF7 P4HA1 ANXA7 AKIRIN1 NOTCH1 CCL20 FCGR2A SLC2A5 PSMA3 CSF2RA ARF3 HSPA8 TFG EPSTI1 HSPH1 KRAS SLC11A1 RAB5IF SERP1 ABHD14A IPO7 TMEM59 DAPP1 PSMD11 PPP2R2A PA2G4 EIF3A ZDHHC12 RNF130 SPHK1 MRPL14 H2AC6 SLC25A19 PAK1IP1 WDR46 ACBD3 PPAN LACC1 PRKACA PCBP1 VEGFA PDE4B KLHDC2 NPL SVBP SAR1B ZNF800 TLR2 SZRD1 SAMSN1 CD99 CCR1 NINJ1 MPHOSPH10 GIMAP6 ARHGAP21 NOP58 LTBR ZNF385A FPR1 SOWAHD ARRDC3 SH3BGRL OSBPL11 TRIO TAL1 ZFP36L2 NDUFAF2 SRSF3 SELENOW CD302 OAS2 ERP29 DSE HHEX CKB TNFAIP8 RPS15A BOLA3 SHTN1 HGSNAT EDEM1 LAMTOR4 TMCC1 ZBTB44 CASP4 RSRP1 COPA CTSZ RSRC2 IL1A EAPP MCTP1 SPCS3 PARK7 RBPJ CSNK2B EXOC4 OSM SLC7A7 FTH1 YARS1 PDCD5 UBE2D3 CLEC4A LRRC4 HDLBP LILRB4 DHTKD1 RREB1 PAG1 HAPLN3 MT2A RPL9 SBF2 SLC25A37 PAQR5 HLTF LIMD2 GBP1 GLA DIP2B SMAP2 LYN GOLGA4 MTDH NUMA1 COPB1 SNAP23 RBM25 CRLF3 CMIP ZSWIM6 HIVEP3 PGM3 FGF20 CCNL1 HSPBAP1 LMBRD1 H2AC20 ATP11A PSMA7 TOR2A RAPGEF6 NANS IL6R TAP1 CREM ARL6IP4 ARFGAP3 RAB14 FGD4 TAGLN2 MAST3 ATP7A YME1L1 DNMT3A TMEM119 H4C5 METRNL SLC22A23 STAT3 LYAR VPS29 SYT6 MIDN CCL1 BIN2 TRAF3IP3 CH25H TNFAIP6 CTSC SLC1A5 TXNL1 TIMM9 CCDC136 TSR1 H2AJ SHFL GPCPD1 RAP1A COTL1 SNRPD1 RND3 EVI2A SLC39A11 RPS4X POLR3D SYT17 HMGN1 CCDC50 AP1B1 EIF3I BNC2 RAB8B TBCA IKZF2 PTGS1 NCOR1 SLC15A2 BMPR2 RNASE6 TXN GPX1 PUS3 P4HB H1-4 SRSF9 AZIN2 MORF4L2 IL3RA SRPRA FEZ2 LRP1 RPLP0 IGSF6 NBN G0S2 LSM7 PHACTR1 SDC2 LMO2 FAM149A SPCS1 DENND3 KIF21B ARHGEF40 BRIX1 RASAL3 DENND2D PLAGL2 NDUFAF3 TMEM176A TUBA1B MCOLN1 YPEL3 PKN2 OAS1 GATM ADK RRP7A PLIN2 IL32 SIGLEC9 NOP56 GUCY1A1 RNF149 ETF1 SRPRB FURIN MYLIP EEPD1 IL27RA PIK3AP1 AHCYL1 GIMAP8 CREB3L2 CYC1 SLC27A4 GNAI2 GOLPH3 RSAD2 SLC31A1 CDC26 NMRK1 SRM TASL SP140 DISC1 POLR3GL PIAS1 MCL1 KCTD12 EIF1AX POGLUT3 SLC29A1 SRI C3AR1 DERL2 HAGH SLC4A7 CELF2 H1-3 IRF2BPL FICD NUP153 ALYREF ABL2 ARB2A KDM6B SH3GLB1 RAB5A EPB41 MRPS5 SORL1 TLR8 SESN3 BID TNIP2 COX7B SNRPB2 SERPINB1 RPS19 RABAC1 ATG7 IFRD2 HM13 ELOC CXCL1 EHMT2 HLX BROX NRP1 MBD4 SNRPB DAB2 MAP3K1 RELA TXLNA CD40 NBEAL1 DNAJB1 ATG101 OSTF1 SERINC1 H3-3A SNRPA1 CISH CNPY3 LYSMD2 GCA TNF GATAD1 CHORDC1 RASSF4 HACD3 C5orf15 ERCC1 MTHFD2 DIAPH2 ARL15 NBL1 IL13RA1 NCKAP1L STOM RPL26 HLA-B SEC31A KIF5B LY96 RAB5C RCOR3 IFIT5 H4C3 P3H2 TMX3 IL1B RAC1 SEC23B AMBRA1 GCC2 ITGAM DERL1 TRIM28 BTG1 DNAAF1 EIF2A YIPF4 TXNDC15 TTC17 ARHGAP17 CTSD EIF2S2 GIMAP4 FGL2 CCNG2 PLA2G7 POLD4 HAMP RHBDF2 HSP90AA1 FCGBP NFE2L3 TGFBR1 PEA15 UBE2E2 LPAR1 HLA-C IRF1 RABGGTB HSCB SLC43A3 MTHFD1L BRD2 HIPK3 ATP6V1G1 EPB41L3 HERPUD1 DPYSL2 CCL8 RAB10 RPS9 HMGN3 SMC2 YTHDF2 MAP4 TICAM1 JAK3 SELENOK PYGL BIN1 NAGA PRDX1 LARP4 CEBPZ SALL1 HSP90B1 NUB1 NFKBIE EPB41L2 CCT5 BCAS3 PAN3 UBA6 UGP2 GLIPR1 UBE2D1 DIS3 PSMB3 PRRC2B SMYD3 RIGI FAM20A ARF6 PPP2R5C C19orf38 HSPB1 NAA15 TNRC6B OTULINL SPCS2 ATP5MK SLC9A9 CD14 IGF1 REX1BD CCL4L1 LPAR5 GPRIN3 GSPT1 SYF2 PMEPA1 OTUD4 ICAM1 TMEM86A CLTC DBP GPR34 GCNT2 CD83 GPN3 DNAJC3 SNX18 MIER1 DKC1 TNFSF10 WARS1 PQBP1 UTP14A TUBA1C RENBP PMP22 ENO1 TNFAIP2 DOCK10 EIF3M IDH2 KDELR2 JAGN1 DOCK4 SAP18 IRAG2 HYAL2 PLA2G15 SRGAP2 FHIT MAPK1 TMT1A CACYBP ATP1A1 TM7SF3 RPL7 DUSP2 CUEDC1 TDG GAL3ST4 TFRC KANSL1 ZEB2 DOK3 C1orf162 ATP8B4 RNF125 TMED7 GCLC NCBP2 HERC1 FIRRM RPL36AL PTPN6 DDX3Y ZNF24 GCH1 MBNL1 MS4A4A IFI44L TAF1D NR1D2 SRC GGA2 ADRB2 DHX36 STAT1 NUCLEOLIN NAA20 TIPRL ATF7IP SRP19 NECTIN2 IFI30 POU2F2 EIF3F RTN3 PTP4A2 IRF8 NUDT16 NFKBIA FAM177A1 PSAP COPB2 GLCCI1 SYNGR1 HBEGF GNL3 MRPL20 UBE2M TRIM25 LTV1 SLC26A3 SIGLEC8 ATM CCL3L3 CST3 TMEM50A IMP4 MIF4GD CALCOCO2 CISD2 ASNSD1 DAGLB NUFIP2 METTL1 SSU72 CD84 IL7R NFATC3 HIVEP2 SCRN2 VKORC1 PNPT1 REEP5 KNOP1 FKBP2 EFNB2 SLFN11 IL4R PMM2 CD47 TTC28 TAF9 MRPL4 SENP6 HEXB ANKRD22 LRPAP1 NOP10 CCT2 PPP1R12A IQGAP1 HBP1 RUBCNL SLC50A1 KLF3 FGR STING1 CHCHD10 PPP1CB C2CD5 KIDINS220 DENND11 EFHD2 ABCE1 MMP2 LTC4S SLC16A10 JMJD1C RGS12 MOB4 RPS17 SERBP1 HSBP1 PLXDC2 IRS2 HOMER3 PTMA ZMYM2 BANF1 BCL3 IARS1 LRG1 BATF CALCOCO1 RBMXL1 PDK4 ZFP36 B3GNT5 LPXN GPR65 CRTAP SIRPA STAMBPL1 SPSB3 RSRC1 NDFIP1 RCN1 CD93 TLR5 WTAP ALDH2 TRIM73 MAD2L2 DSCAM GAR1 LCP2 XRN2 FAM3C NR4A2 RASA4 RPL6 MT-ND4 NCOA7 MAT2A PDIA3 NCF1 CCL5 AIF1 CYSLTR1 DDX3X ADRM1 ADORA3 NDUFA6 SNX29 LYVE1 STMN1 KDM2B MRPS6 REL SLC2A6 ARF1 RPS5 SQLE LIMA1 AHR LRMDA PLIN3 SPTLC2 TANGO2 SLC44A1 CARD16 CHCHD3 MAMDC2 BRI3BP APBB1IP MT-ATP6 SSR2 CLIC1 CKAP4 SLC37A4 C1orf122 CFLAR ATP2A2 KLHL2 KDM5A PUF60 CD63 CTSB RALGAPA2 PITPNB CCT8 VCL UBE2F SRA1 RPS23 LYL1 PLXDC1 RASGEF1B TRIM27 BACH1 ARL17B MED13L CITED4 MCF2L2 ICA1 HSPE1 PSMB8 EVI5 FOXO1 PLD3 GINM1 TANC1 UBE2Z FILIP1L MAFB YBX1 GNB4 PELI1 CHSY1 DRAM1 MCMBP PCYOX1 CUTA RAC2 HRH2 ARAP1 EDN1 RAB31 ISOC2 PLAGL1 ETS2 SEC24D NAV3 PPM1G HSD17B11 KCNQ3 YWHAH CTTNBP2NL WDFY4 ENTPD1 MRPL47 CIAO2B ELK3 GADD45GIP1 ADAP2 ERP44 EBI3 HLA-F TMED4 PSMA4 NFKB2 NDUFV2 ATP10D PARP4 TMEM160 SH3KBP1 SLC12A9 LHFPL2 HDAC9 NIBAN1 TMEM33 GPSM3 HDX TMEM43 ENC1 PDK3 SUSD6 PRKCA ARID4A ORMDL1 LST1 PDIA6 EIF6 IL18R1 SPPL2A IDO1 PEAK1 JDP2 SP100 PAIP2 ATXN2L JUND NAV2 TCTN3 GPR183 CREBL2 RIN3 ZBTB11 NLGN4Y FMNL2 MCCC1 IKBKB HYOU1 BDP1 RSL24D1 SH3BP1 SELENOS TXNIP PPP3CA ANKRD11 SLC30A7 RPL13A EXPH5 MEF2A HECTD2 RAD23A NFKB1 SLC39A10 PSMD4 TM9SF4 IL6 UBASH3B NPAS3 AKIRIN2 TEX14 VPS13C STIP1 TFDP2 CWF19L2 HELZ2 BRD3 LRRC59 B4GALT1 TPI1 WLS OGA ABHD12 MAP1LC3A CLTA TSPAN3 ATG4C IKBKE TPD52 CIRBP AHSA1 RGS2 DYNLT1 ANP32E IFIH1 ELOA TMEM14C RPSA IMPDH2 F2R TGFBR2 LINGO1 E2F3 FER SDF2L1 GOLGB1 N4BP2L2 PFDN2 HNRNPH2 NUTF2 RNH1 NUP62 ZC3H6 FUS ZNF362 FCGR3A DPH3 CSF1R GTF2F1 WDR83OS CHD6 YWHAG LRBA RAD23B C1QB RYR1 CCDC28A IL4I1 SPATA6 SLC44A2 SYK NIPBL NUCB2 DNAJA1 IVNS1ABP RASA3 CENPC SLC25A36 THBD CFL1 MIS18BP1 TREM2 LRRC8B MBOAT7 PTPN12 ANKH TSEN34 TNFRSF21 MOB3C SELPLG MAP2K6 RAB29 C1QA OOEP NFKBIZ IDH1 SYNDIG1 PSME1 IL21R JAM2 BAZ2B H1-2 NPC2 SSBP1 ZNF302 ZBTB10 ARHGDIA HNRNPH3 FOLR2 RPS19BP1 KAT6B ITM2B CHCHD7 GTF3C6 PLEKHA7 DNAJC15 PLPP1 AGTRAP SLC18B1 RASL11A PAICS WDR70 IRF7 CAPG ARSG TASOR2 GAPDH FAF1 MT-CO3 PDGFA SRP72 BCL10 RPF2 ORAI3 RNASE1 SEC61A1 ZEB1 HCAR2 CXCL16 GALNT1 ZNF652 TMSB4X CGAS RAB21 H3-3B PNISR HPS3 MAF SGK1 RGS1 EPRS1 ERMAP KPNB1 ZMAT1 RELB ACSL1 RPS3 CCT6A SMARCA2 EIF4E SPNS3 ADCY7 ELOVL5 GNB2 LPAR6 RCBTB2 GIMAP1 SBDS RPL37 MNDA MGAT2 F11R CDKN1B AOAH FCGRT IER5L RESF1 CLSTN1 METTL9 PMAIP1 POLR1F BCL6 CD74 SRSF7 NT5C PTTG1IP PRELID3B JUNB FRMD4A PLEK CNOT9 TLE4 IFT74 AK2 MBP CMTM3 FGL1 TOP2B IL18 P2RY12 VAMP8 NOP14 NMI NME1 UBTF PSMB5 LPP NOL4L FLOT1 LAPTM5 BRK1 ADAR CALHM6 RPN1 ABCF1 DHRS9 NIP7 CD44 RWDD1 TBC1D9 EIF1B VAPA NPC1 SS18L2 OSBPL9 MAP1LC3B HSPA1A SAMD9L IRF9 EEF1B2 CCS RNF144B RASAL2 MRC2 PDXK MYO1G MPZL1 KCTD5 SEC61B PPID A2M HPGDS R3HDM2 TYROBP NXT1 FNBP1 NHLRC3 ZFP36L1 KCTD7 FBXL5 CYLD RNF44 SCIMP DGLUCY HINT1 ARPC3 ISG20 C12orf76 LDHA PSMC4 MRC1 IP6K2 TPM3 PROS1 MAML3 STK17A FAM107B CD33 SUSD3 DTX3L SLC23A2 PHB1 HIVEP1 DNASE2 ETHE1 ARHGAP35 AKR7A2 CREG1 SUMF1 TCERG1 PEBP1 WASHC4 RAB13 ZMYND11 RPS27 RACK1 MEF2C RAPGEF1 IGSF10 GARRE1 LDLRAD4 EIF2S1 FYTTD1 MPPE1 RDH11 ZFTRAF1 NAIP MT-CO2 PRMT1 LRRC8C SETD2 UFM1 BLNK THYN1 SLX9 TCF12 EML1 ARL5B BCAT1 BRI3 SPINT2 DDIT3 PRR5 DHRS3 GNPTAB PLCB2 DNAJB4 ZNF609 NUDC RNF166 ATRAID LPCAT2 INKA1 UBE2L3 NDUFB9 LILRB1 PIK3R5 MBD5 MRPL18 TMEM179B FBXL20 CDC73 NRIP1 EVI2B SLC35E1 NFIA DICER1 ALG2 MILR1 TBC1D5 DCTPP1 ARHGAP18 CPQ AFF1 USP15 BATF3 DOCK2 FOXN3 HTRA1 CSGALNACT1 TMEM223 AMOT CEP170 CASP5 EMG1 NAGK PREX1 NOP16 ATP5F1B DDX39A SLC7A8 RCSD1 NDUFAF4 TM2D2 SLC39A1 MT-CO1 RPL11 CHD9 ABCG2 LEPROTL1 RPL4 MKNK1 ZBTB20 PYCARD PROCR ATP6AP2 EID1 EML4 RERE SUGT1 ATP5IF1 RPL22L1 CBR4 CIMAP1B EHD1 CARD11 TBC1D4 ST6GAL1 SHMT2 CD300E MANF QKI COX17 FHL3 IGSF21 ALOX5AP GALE PACS1 CDC37 OST4 ZNF608 BASP1 CPED1 SLC7A5 RABGAP1L ACSS1 IER5 EBNA1BP2 GPATCH4 LIMK2 DNAJB11 SMARCC2 TMEM167A NDUFAB1 VASH1 RABEP1 NIFK FOXO3 PHF20 RBMS1 NAAA PPIB AIG1 CBL KLHL24 YWHAZ CD68 RICTOR ORAI2 S100PBP RB1CC1 UTP11 SPP1 TMEM131L APPL1 TMEM154 HADH FLVCR1 AKR1B1 PTRH2 MIF TNRC18 EIF4G3 MS4A7 FAABTP WDR43 RASSF2 PGM2 PSIP1 CCDC88A HDGF MRPL17 NXN SLC25A5 BPTF RAN IL1RAP LIPA FAM89A IFITM3 CNTNAP2 SLC8A1 MX2 ABCC4 ZNF703 NUP58 OLFML2B NAV1 ADA2 ACAP2 ZRANB1 SIGLEC14 SRSF2 COL8A2 SPNS2 COPS6 PTPRA KMT2C PIH1D1 IFI27 SPTLC3 SNRPF SKI DNM1L LAIR1 SLC3A2 MINDY2 BTG3 CXCL11 GLCE CREBRF SRSF6 KRR1 MGME1 UBAC2 RBBP7 TMED5 PPCS ARMCX3 PIK3IP1 MCOLN2 EIF5A UBE2L6 HLA-A STAG2 FBXL17 PPP1R14B SOD2 ARL6IP5 CXCL10 RELT SYNCRIP ZNF791 SQOR TFEC ADGRE1 MED12L VMP1 C1QC TBL2 SMURF2 SPRED1 NCOA4 FKBP4 TNFAIP3 PARP9 LMAN1 DDX18 TECR RAB39A MAML1 ATP2C1 ATOX1 STAG1 EIF4G1 GSDMD DDX60L SAR1A ARL13B ENPP2 LYST CD81 COLGALT1 RPL14 AP2M1 SURF4 ADISSP CDKN1C PTPN14 HAX1 GATAD2B NEK3 PLCG2 PTPN1 WNT5A SSB GNAQ IFNGR2 SORCS1 USP33 CX3CR1 WIPI1 PLEKHF2 CUL1 UQCRB SERPINB9 BEST1 ATP5MC3 CECR2 EHD4 SLC16A3 VAMP2 CAMK2D TIMP2 PPA1 ZNF689 OSBPL1A TMEM80 CSF3R CDKN1A ZNF593 AGPAT2 SUCLG2 VIM RILPL2 GAS6 SLCO2B1 ITPRIPL2 APOL6 TMEM219 MRTO4 TBC1D22A SBNO2 HNRNPF NCOA2 IKBIP SNRPG XAF1 CMTR2 ATP6AP1 CREB3 CIRSR NAMPT DIP2A LACTB TNFSF14 S100Z CTSH TXNRD1 NUDT3 CPVL CAPZA1 STX8 C6orf62 CYBA PCM1 ATRX ADGRG1 FAM13A CHKA DESI1 PPP1R15B SARAF NFE2L2 ASAH1 ABI2 UBE2A DNAJB9 EIF4G2 NDUFS3 DBI CSTB RPL13 GAK SIK3 NUMB POFUT3 CSTF2T SLC2A3 MYO1F FERMT3 PPP1R18 CAMK1D MYD88 ACYP2 LAMTOR1 MX1 SLC25A45 MYDGF PRPF40A EXOSC4 SRGAP2B DUSP23 MMRN1 MACF1 MVP GNPDA1 DDX17 PCED1B OARD1 RAP1GAP2 GK GALNT10 MTF1 REV3L NRBF2 SORT1 UBAC1 FSCN1 OSBPL6 EEF2 TUFM DEGS1 PLAT ARHGAP15 GABARAPL2 ADAM10 ITPR2 HMGN2 HLA-DRA HRH1 BOD1L1 ZNFX1 G3BP1 BUD31 H1-10 DDX10 AZIN1 TNFRSF1A PGK1 EIF5 NHP2 HVCN1 NFAT5 ZC3H15 CORO1B PCMTD2 VOPP1 SLC15A4 PPIA HMGA1 FAM135A GUK1 CCT4 EIF3J CCDC167 LAPTM4A MARCKS SLC33A1 ABHD11 BTF3 STX7 ETV6 ARCN1 PSMB4 NSMCE2 SNX11 SEC63 YWHAE CCDC6 BTG2 CD86 HNRNPR SPRY1 PSMB9 HSPA6 LGALS1 ACY3 TK2 UBE2G2 MAP3K5 SQSTM1 CHST11 SRSF5 MANBA REEP4 SRFBP1 WIPI2 RGS18 ATG14 KHDRBS1 IVD XPO5 SNX22 PTPRC CEMIP2 EIF5B PTGER4 PTPN2 LITAF COMMD6 S100A11 MRPL54 PLAUR MKLN1 SIPA1 ACSM5 DDIT4 DOCK8 DPP7 SP110 ARHGEF9 CABIN1 VSIR LPIN2 ARFIP1 ILF2 PSMD7 ADAM28 TRIR CROCC DYNLL1 RIPK2 PSMA5 TSPAN33 KYNU GPM6B SNU13 TBXAS1 ARMC9 ALAS1 FKBP5 ATP6V0E1 FOSB SEC62 CD2AP CDV3 S100A9 HMOX1 RPS6KA5 TRAK1 PRKD3 JUN ALDH9A1 PLEKHO2 TRAPPC9 ODC1 LILRB2 ATF6B POLR2L PFN1 APOE PDE3B ABR DEPTOR PPP6R2 HPS4 IL1RN SRGAP2C SEMA4D NUDCD1 MRPS12 SSBP2 GSTM2 HEXA LRIG1 FAM89B TMX2 PARN SELENOT MAPRE1 SNX10 NDUFB10 FCGR1A TLN1 R3HDM4 RBM3 DUSP6 HSPA5 IFNGR1 TMC8 TMEM70 RPS28 RHOB PLSCR1 GRAMD1A SH3BP2 NDRG3 FUBP1 FFAR2 LONP2 HCLS1 BEX4 RRBP1 TPM1 MYC BCAP31 CASS4 BAZ1A TP53INP1 NOL7 BST2 BAIAP2L1 ZNF90 TOMM20 TOP1 SLIRP IDS PRPF38B LRRK1 IFITM2 FCHSD2 BHLHE41 FMN1 COPS2 ACER3 NEK7 TRAF3 SERPINF1 NDUFS5 ALKBH7 ARHGAP31 RTCB TMEM208 IL16 LARP1 IDH3A PALD1 ITGB5 LYSMD3 PRDM1 DPM3 APLP2 SLC29A3 CD58 PNO1 MAGED2 POMP FAM110B FARSA MRI1 TATDN3 VASP HCK SPPL3 IDI1 B3GALT4 CHMP4B PHPT1 GPBP1 IL6ST ANKRD44 TMEM39A P2RY13 LAMP1 ELMO1 JMJD6 NOP53 ZNF580 GTF2I EVL GLS NOP2 APOC1 GNAI3 B4GALT5 DELE1 USO1 TNFRSF13C CCDC85B DSC2 VPS13D PRAM1 CMTM7 SDCBP RAD51B CDC42SE1 RNF135 UQCR10 RBM7 MPEG1 OSTC MFSD11 SFMBT2 SNX13 EIF4A1 CRELD2 LAP3 IFI16 CLIC4 BMS1 FAR2 KLHL5 CSF2RB BLTP3B GTPBP4 RPS24 RNF213 TMEM123 XIAP PNPLA8 RPS14 PER3 NOL11 ARLN TRIB1 TMEM165 TLR3 ATXN1 TMEM243 DISP1 STX11 HSPA13 ARID1B PNP SPIDR GNG10 CD46 CERK BZW2 PDIA4 MT-CYB SFPQ EIF1 LIMS1 MTHFS DTNBP1 PLEKHA6 CHCHD2 SCP2 LEPROT DNAJC2 ADGRE2 SMIM14 CTSS TMEM156 UGCG LRRFIP1 CTSL PTPMT1 MERTK OLR1 DDX21 CRIM1 EDF1 GPR35 DNTTIP2 NDRG2 KLF6 TACC1 MT-ND6 NSRP1 CNOT6L FHOD1 GOLT1B HSPD1 GTF2A2 ANXA5 LY86 SCAMP2 NASP TEX264 NCKAP5 TMIGD2 NLRP1 GRPEL1 STOML2 CCL3L1 SLC35B1 CRYBB1 CPM PRRG4 CCDC112 SDF4 SLC7A1 SGMS1 PCNX2 CACNB4 TMC7 ETV5 USB1 HNRNPK PIM3 RALGPS2 NUCKS1 MAP3K8 P2RX4 TANK SLC20A1 MRFAP1 ZNG1E NUP98 LARS1 FBRS HNRNPM MAP4K4 HNRNPDL TPCN1 NPM1 H1-0 KRT10 SH3RF3 ARHGDIB RPS2 MTURN TXNDC17 EHBP1L1 DENND4C OLFML3 NICOL1 EMC6 SNX5 FMNL3 PRRC2C ARID5B YPEL2 HIPK2 SPI1 ASCC3 NOLC1 NECAP2 FPR2 HMGB2 MCF2L MLKL SMCO4 ICOSLG MYCBP2 DDX39B CDK2AP2 IST1 RASGEF1C NOC3L TNFSF15 MAGT1 EDEM3 RBM17 AXL FKBP1A GM2A SLC40A1 SERPINB6 USP6NL LUC7L MRPL3 KCNJ2 COX7A2 KDM3B EMB HNRNPA1 MGST3 WDFY2 PLD4 SLC46A3 SUCNR1 AGR2 RGS10 CALM2 IFIT3 ARL1 CITED2 OGFRL1 MBNL2 HS3ST1 IER3 CAPZB ARL5A SF3B5 CHD7 SPATS2L FAM111A IER2 ZFHX3 TET3 IL17RA RTTN ZNF124 NFKBIB XBP1 RNF167 TIAM1 DYNLT3 SERPINA1 CKAP2 BZW1 CDC42 PUM3 APPL2 PARP14 GNG7 TMEM273 FAM241A MICU3 SCAF11 ITFG1 CD37 SMIM29 PTGES3 COX6A1 SNX2 GOLM2 RAPGEF2 PLK3 HSPA9 IRAK2 GPR84 ALPK1 SNRPE WDR74 CALU TIMM17A INPP5D TRIM38 ADPRS TBC1D16 PTPN18 FYB1 TAGAP TNIP1 SLC1A3 CXCL8 PPIF RGL1 ANP32B STK3 EGR1 USP24 RAPH1 JAG1 TNIP3 HMGB1 RPS27L DHX9 HNRNPU ZNRF2 NME3 CRBN B3GALT6 SHISA5 C1QBP RPL34 MAGOHB KANK2 TMEM205 ZNF280D TSLIG3A RPL8

Column: 41593_2024_1600_MOESM5_ESM.xlsx-TREM2r47hvsTREM2wt-gene
Genes (810): MPHOSPH8 ELMO1 CDKN2A SPP1 CLK1 EIF4G2 CD63 ADAP2 CDK2AP2 RPS27A ARRDC3 BCAP31 MACF1 CSTB ITGB5 SLC15A2 POGLUT3 BCAS2 WIPF3 SPCS3 VASP APOC1 TLR4 CHD7 MCL1 KCNJ2 IGSF6 KTN1 NME3 GPR65 OST4 ASH1L ATP6AP2 TMEM176A BPTF LPAR5 SMIM15 ID2 HBB RPS3 TMEM109 WLS NCF1 DDX39B P2RY12 CCL2 TIMP2 GOLGA4 CD37 RBM25 MARCKS EGR1 BCL2A1 PALLD NCKAP5L RPS23 PKM SETX STAT3 VMP1 RPS25 NDUFA2 ITM2B SLC40A1 PDIA3 PLA2G7 PTMA FUOM IL13RA1 NCOR2 RPS16 FHIT SLC38A10 RBMX NAA38 GRN RPL22L1 NASP CDKN1A NRP1 TMSB4X RPL23 CD69 RPL35 ATP6V0E1 MT-ND4L TMEM179B ALKBH7 CASP1 TMEM50B CD36 HSBP1 TLE4 JUNB PNISR FCGR3A APOE HLA-DQB1 FSAF1 DAD1 CFLAR OAS1 CLEC7A MYCBP2 SLCO2B1 RPL37 PLTP ATP5F1E MEF2A CCT3 MAP4K4 HPSE GSTM3 SDF2L1 ROCK1 CD14 SF3B2 MRC1 MAP3K13 HSPA5 PRDX5 RPN2 DAAM1 NCK2 SON LYVE1 RNASE2 DYNLT1 IL1B ATM CYSLTR1 ACAP2 SQSTM1 ENTPD1 STK17A LTC4S NAGK H3-3A C16orf54 EID1 CCDC88B CD300A MTDH S100A13 HSD17B11 ZFP36 COMMD7 FOS SARAF KDELR2 RASGEF1C CXCL12 TGOLN2 PHIP CHCHD10 IL3RA GSN MAML1 C3 COMT HNRNPK TMEM119 CYBA SCAMP2 TRIM38 DNAJC10 TMEM160 TNRC6B CD46 SRGAP1 SLC2A3 FOSB DDX5 DYNLL1 THUMPD3 PTTG1IP PHACTR1 MT-ND5 AP2M1 SELENOT CTTNBP2NL RBM39 RPL18A JTB AUP1 IL7R CHN2 CMTM6 SLC2A5 TAF1D SMC1A CALR DDX17 CANX ARHGAP21 SELPLG LUC7L3 MANF JUND SOD2 IER5L HSPA8 LRPAP1 CD4 PSMA7 SMIM19 PRKDC NCF4 AP1B1 FRRS1 CTSS PDIA6 CAP1 WSB1 OLR1 GSTK1 DNAJB11 KLF6 HNRNPR KLF2 MT1X FOXN3 RPS3A CTSH MYL12B HSD17B14 H2BC12 TOP1 TLN1 CCND1 TACC1 IL18 TMEM59 SYNDIG1 SRSF3 TREM2 LST1 TAPBP KRT10 SPATS2L CLTC LY86 KCNK6 NR4A2 LIPA DHRS9 CCND2 HNRNPH3 SERPINF1 RBBP7 MAPRE1 TAGAP RPS6 LAMP1 PLPP1 CACNB4 GYPC TSPAN31 DEPTOR SLC4A7 ATP8B4 DHRS7 NCKAP1L ABCC4 CNPY2 PFN1 LGALS1 HSP90AB1 RPL23A AAK1 RPL13A CD83 TTC14 H1-10 DIP2B DENND11 BEX4 XRCC6 LGALS3 XBP1 JMJD1C PDIA4 TMEM258 RASL11A NOP53 DNAJC3 CPVL MPP1 EDN1 CYBB ACY3 S100A4 SCPEP1 CCL4L2 SASH3 CX3CR1 ADGRG1 CD81 KCTD12 OFD1 AIF1 TMEM123 IKZF1 ZNF680 PIK3R1 MT-ND3 ZFP36L2 RPLP2 TLR7 ARPC5 ALOX5AP ARPC2 CORO1A RENBP XRCC5 AFF3 NDUFB2 NAV2 TAL1 CD59 N4BP2L2 TMEM205 ESD ANKRD12 EMB VEGFB FCGR1A TGFB1 TSC22D3 REEP5 TM9SF2 STAB1 SEC11C DDX60L BASP1 ZEB2 TNFRSF21 C1orf54 MT-ATP6 ABHD3 ATF6B IFI27 ATRX MAF FRMD4A SLC7A8 ZNF280D PRDX4 RAC1 PRPF38B GOLGB1 HLA-DRB1 PSAP RGS16 PHF14 GNPTAB PMEPA1 UNC93B1 RPL3 SFMBT2 DDOST GAPDH GADD45B HNRNPM TYROBP RPL21 DNAJA1 SPEN DBI TMEM176B FFAR4 CCL4 COX20 CTTNBP2 GPM6B NHLRC3 FAM133B SRRM1 APEX1 TMEM147 PPP1R15A ME2 IRF2BP2 CISD3 RPL19 SLC43A2 SIRT7 KDELR1 SPCS2 BHLHE41 ARL6IP5 RPL37A CCT5 HP1BP3 CAPG NAIP LMO2 CSF3R MT-CYB HLA-DMB M6PR C6orf62 MT-CO2 SELENBP1 MKNK1 H1-0 PDPN H2AC6 ERP44 SF3B1 HAVCR2 PRP4K RPS9 RPS14 ZNF292 TMED2 H2AC18 PLXDC2 DGKZ CPED1 HLA-DPA1 BOD1L1 CEBPD RPS21 HLA-DPB1 RESF1 SSR1 POU2F2 IL6R CALM1 TMEM273 SYPL1 TOGARAM1 PPT1 SCAF11 ITPR2 P4HB UBAC2 TUBA1B CSF2RA MBNL1 BTG2 PLD3 SSR2 PTGER4 RAB6A LAPTM5 IFRD1 MESD PTGS1 SLC75A1 IFITM2 ARRDC1 HSBP1L1 LITAF B4GALT1 KRTCAP2 CHI3L1 MLEC HLA-DRB5 FCGRT GATM SERPINA1 PGK1 TUBB TOMM7 RGS1 CNPY3 HLA-DRA PTPRC RPS11 ARMH4 ERP29 HLA-F PRRG4 MTMR4 SRSF7 CITED4 SLC11A1 HM13 SOCS6 SLC9A9 ANKRD11 PJA2 CYRIB SAT2 CSF1R CSNK1A1 ITGAM TECR RPL27A TMEM156 OLFML3 JAG1 CCL3 CIRBP CD33 LY6E MCUB LPIN2 STING1 NUCKS1 CTSD IKBKB RPSA SRRM2 UBL5 DEK ACAA2 GIMAP7 SRGN ACTR2 PTCH2 C1orf162 SIGLEC10 HSP90AA1 NPC1 TRAM1 BTG1 ITM2C FKBP1A CTSZ GNAI2 TMEM52B MT-CO3 CRYBB1 MYL12A ADORA3 FKBP2 CIMAP1B MICOS10 NAP1L1 RRBP1 RNASE1 HNRNPA2B1 ADAR FGD2 GCNT2 TAOK3 DUSP23 MYO1F NDUFC2 SDCBP IGF1 NKTR RPS2 TNF TRA2A TPT1 COX7A2L AGR2 CST3 RPL27 CAPZB PMP22 FMNL2 QKI MGAT4A SLC31A2 H3-3B PPIB LPAR6 FUCA2 MT-ND1 P4HA1 HLA-DMA BANF1 DOCK8 RPS18 HSPA1A TMEM144 MDM4 RPS20 GABARAPL1 AOAH P2RY13 RB1 RPL13 USP53 MEF2C UCP2 FTL CKB PTP4A1 LAMP2 RPL36AL SLC1A3 PLD4 APOC2 RPL38 ARHGDIB SLC8A1 ATRAID SELENOK NRIP1 NPTN HLA-B ANKRD13D SSR4 PHF20 NFKBIA CCDC88A MGST2 SETD2 CCNI DNAJB1 CDKN1C RPN1 EEF1B2 GAL3ST4 OTULINL RTCB HSP90B1 MRPS21 ATP2B1 COLGALT1 P3H2 RNF213 FCGR2A NIBAN1 CFL1 PLAAT4 MS4A7 CMTR2 EVL PICALM RPL10A IL6ST TMBIM6 SAT1 RPS29 LAMTOR4 TCIRG1 SUCNR1 RPS27 MYL6 MID1IP1 ATP6V1F PTGES3 HLA-DQA1 YWHAB TMA7 RTRAF MPEG1 PDGFA RTTN TPM1 ATP6V0B APLP2 ITGB1 RASSF4 DHX9 DUSP1 MERTK UBA52 RPS8 AHSA1 AKAP9 UGP2 TM9SF3 MS4A6A TPP1 DENND3 GLIPR1 LCP1 DPP7 RHOB CD68 CYTL1 FMNL1 PNRC1 MAGEH1 MAGT1 H2AJ CSGALNACT1 SMCO4 HIF1A MAML2 SORL1 RPS24 HSPA1B SGK1 DIAPH2 MT-CO1 PPP1R10 IGSF21 FABP5 CD9 DDIT4 FGL1 JUN ITPRIPL2 HMGB1 RPL9 SSBP2 OS9 UQCRQ PRRC2C NFIC CYTH4 C3AR1 RPL15 CISD2 CTNND1 ITGB2 SERF2 NSD1 ARPC1B GPR34 SPATA13 LYST CCR1 AKAP13 CHMP1B SFT2D1 PLAT LUZP1 MT-ND4 MNDA FGL2 CH25H ANOS1 SPECC1 UBC EIF5B PPDPF HMOX1 TUT4 PARK7 SAMSN1 WDR74 TRIP11 CD74 NUDT14 CHORDC1 RGS2 IFI30 C1QA ANKRD22 TNFRSF1B PKN2 A2M DNASE2 TMX1 LGALS3BP IFNGR1 MAFB SERTAD3 NDUFA1 LIMD2 SCIN FPR1 RTN4 NPL IER2 HMGB2 ASAH1 CLIC1 RPL4 IFI44L HAMP RASGEF1B STOM FTH1 RHEB BSG PRKCA EBI3 PLK3 WASF2 DOCK4 ZFHX3 FOLR2 RNASE6 ATP1B1 GATAD1 LAP3 ITGAX TNFSF13B ALAS1 HTRA1 LMAN2 SLC39A10 BST2 LMAN1 PLXDC1 SEL1L MT-ND2 HPGDS CDC5L RSRP1 JDP2 ZRANB2 TLR2 AKR1A1 ENO1 RBMX2 DDX18 ABCG2 PDXK AIFM1 MCOLN1 EGFL7 HSPB1 TTR MAFG OSTC C5AR1 PNN RPL31

Column: 41593_2024_1600_MOESM5_ESM.xlsx-TREM2r47h_ActivatedvsTREM2wt_Ac-gene
Genes (812): PSMA7 DAD1 PLK3 KCNJ2 HSP90B1 DIAPH2 SELENOT MT-CO3 SMC1A PLD3 HMGB2 BAZ1A TMEM156 DOCK4 HSPA1A HNRNPA3 P3H2 SMG1 SELENOK SDF2L1 CXCL12 RPL35 HLA-DPB1 HNMT TNF NPTN UBE2N RPL9 PSME2 PTAFR DISP1 ARL6IP5 RBBP7 CLK1 MKNK1 ITGB1 ADAR RPL21 EIF4G2 SALL1 IMP3 FCGR1A TMED2 RASSF4 WASF2 KCNK6 CD4 TATDN3 IER3 MT-CYB NFIC SLC31A2 NCK2 AP1B1 HP1BP3 ARHGAP21 UGP2 RPS24 TAGAP ANKRD12 OAS1 CCL4L2 IL6R KCTD12 BPTF IFI16 OGFRL1 SLC11A1 IL3RA MYL12A HLA-B ATP6V0B CANX DHRS9 SCAF11 ZFP36 TGFB1 PLTP OTUD1 RPL37A STAB1 AHSA1 PNN XRCC5 MRPS21 FRRS1 NAA38 ATP5F1B CSNK2B C5AR1 DHRSX BOD1L1 TOP1 RNASE2 ITM2B PLD4 SRI GPR183 DNASE2 SASH3 ATP6V0E1 EMB CTSH STING1 SDCBP IFITM3 RPL23 ZNF292 C16orf54 HLA-DQA1 KDELR2 FKBP2 SERPINF1 NFKBIA RTN4 IFT74 BCL2A1 HNRNPM TMEM176B PTGES3 BTG1 ZNF280D C1orf54 CMTM7 HPGDS HM13 IRF9 FOXN3 JUNB RGS2 TLE4 DDX18 TMEM176A CFLAR SON RPS11 CYTL1 SELENOW RENBP SLC7A8 SRSF3 RPN2 SF3B1 ALKBH7 LMAN2 DDX46 HSPA5 AKAP9 SEC11C MYL6 CSF3R HSPB1 ATP1B3 SLC4A7 MBNL1 NAV2 ALOX5AP TMPO PDPN PPDPF SNX3 ATF6B HLA-DMB RPS27A TAOK3 PSAP TRA2A SQSTM1 HSP90AB1 PLIN2 CHI3L1 TMEM119 RPL4 TNFRSF21 CHCHD10 MS4A7 HSBP1L1 IFITM2 RPS21 CD37 AGR2 BCAP31 RNF213 TMEM52B MT1X TAL1 TMEM160 PNISR CAPZB HNRNPA2B1 MERTK CTTNBP2NL EGFL7 POU2F2 TYMP AIFM1 XBP1 PDCD4 MT-ND1 ITGB5 RPL37 KLF2 HCST TMEM147 BTG2 CTTNBP2 C3AR1 DOCK8 NAP1L1 PMP22 LPAR6 CISD2 RPS2 OLFML3 RNASE6 MRC2 APOC2 ISG15 GABARAPL1 SLC1A3 MAGT1 ADORA3 CCDC88B MEF2A ARPC1B TMSB4X MAF VMP1 SELPLG CLEC7A ASAH1 CCL4 GSTP1 STIP1 GATM CST3 ARRDC1 TMBIM6 GPR65 UNC93B1 CORO1A LMO2 CDKN1C DDOST KHDRBS1 ITGB2 OST4 CD9 TP53I3 YPEL3 FCGRT SAT2 COXFA4 RRBP1 H2AJ HBB EIF3H ANKRD22 FPR1 IFI27 S100A13 CDK2AP2 PMEPA1 M6PR VDAC1 GOLGA4 PDGFA SMIM15 A2M CCDC88A MACF1 MTMR4 DHRS7 RAMP1 DIP2B MT-ND2 ZNF680 MTDH TMEM109 TMEM144 ADK LMAN1 RPL38 CYTH4 TMEM258 DENND11 AAK1 RPL27 C6orf62 TYROBP DYNLT1 SPECC1 OSBPL1A TRA2B HSD17B11 EGR1 SH3BGRL3 XRCC6 OFD1 HNRNPR TPM1 GRN RPS18 CCND2 CD83 TMC7 EDN1 PTTG1IP FKBP1A RPS25 KRT10 JAG1 ARPC5 ELOVL1 HLA-DRA TMED9 IL18 PRDX4 CMTR2 ABCG2 MS4A6A CD63 MYO1F CRELD2 CSTB IRF7 LIMD2 LAMTOR4 MEF2C ID2 SOCS6 CCL2 SCPEP1 NCF1 MYL12B LAMP2 MT-ATP6 RPS3 CD36 PIK3R1 P2RY12 IKZF1 JUN SLC40A1 CAP1 RBMX2 DUSP23 IL6ST CD68 RSRC2 SSBP2 PRRG4 MCUB IBSP RPS8 DDIT4 MGAT4A RPL19 RAC1 HMGB1 LCP1 IFI35 DUSP2 GAL3ST4 BANF1 ELMO1 VEGFB H1-0 FOSB CCR1 PHF20 TKT HAVCR2 S100A4 ACAP2 SPATS2L MAFG RHOC TAF1D TACC1 P2RY13 TMEM50B SETX PRRC2C DERL2 RASGEF1C RHEB LGALS1 CNPY3 COMMD7 LPAR5 ENO1 ADAP2 CASP1 TM9SF2 C3 RPL31 CD14 CFL1 CYRIB MT-ND4 APLP2 HLA-DQB1 SHFL CD59 NASP MPP1 MNDA HSPA8 ATM NDUFA2 MCOLN1 AOAH EIF2AK2 SRSF7 CIMAP1B FOLR2 PDIA3 SMIM19 PCSK7 NIBAN1 DNAJA1 CACNB4 RPS16 UBC MAP3K13 FMNL1 CSGALNACT1 CXCL10 SERPINA1 SPATA13 IFIT2 ACAA2 FUCA2 NCF4 SLC2A3 HLA-DRB5 CYBC1 CCL20 WSB1 H2BC12 RNASET2 TMEM59 DDX5 RND3 GAPDH CNPY2 HNRNPK NDUFC2 PALLD HIF1A RTCB LAMTOR2 ZFP36L2 NRIP1 MGST2 SRGN RSRP1 MAFB CTNND1 HLA-F RESF1 ATP6V1F HSBP1 PDIA6 BATF3 PPP1R15A TECR NAIP APOC1 LIPA SCAMP2 BEX4 DNAJB11 MT-ND4L C1orf162 DDX17 MT-ND3 HAMP LY86 IFIT1 GHITM FTL DHX9 RPL13A MIF4GD PRDX5 ATP5MG EEF1B2 KTN1 DNAJB9 UCP2 ARPC2 GADD45B SSR4 CYSLTR1 GSN RPL3 MYCBP2 CPED1 SPCS2 PTGS1 SAT1 ACTR2 SGK1 AGMAT NUPR1 DEPTOR LPL FTH1 LUC7L3 PLXDC2 TOMM7 H3-3A H1-2 PPM1K FCGR3A SEMA4D RAB5IF CALR SRP14 CDKN2A TMEM123 DNAJC3 CTSD H3-3B ERP29 WDR74 CRYBB1 OTULINL UBL5 TRIM38 SOD2 PNRC1 FAM133B ALDOA SLC75A1 REEP5 AUP1 ANOS1 ATP5PB TUBB RPS9 CD74 PRKCA SLC43A2 TAPBP ITGAX SLC8A1 CHORDC1 XAF1 H2AC18 FHIT MT-CO2 HSPA1B FGL2 RPL27A LYVE1 SRRM2 JUND LTC4S RPS27 CD300A VASP SLC9A9 CCND1 CHD7 RPL13 NSD1 ASH1L RPS14 CAPG SELENBP1 LPIN2 IL21R ABHD3 SYPL1 LGALS3 ITM2C TPT1 CCL3 RPL12 ITPR2 TSC22D3 RPL15 CSF1R PTGER4 SLC39A10 ITPRIPL2 GNA15 SFMBT2 RPL22L1 OSTC ETNK1 CHCHD2 TMEM205 TRAM1 RPN1 UBA52 TNFRSF1B UBAC2 RNASE1 LAPTM5 MPEG1 MICOS10 RGS16 FCGR2A ERP44 WIPF3 FOS THUMPD3 ATP2B1 ADCY7 FRMD4A SMURF2 FABP5 HNRNPH3 GNAI2 SIGLEC10 TLR7 CD33 DUSP1 PFN1 LUZP1 ATP5F1E NOP53 MYC LITAF PKM HLA-DPA1 ARHGDIB SLC38A10 GPR34 FGD2 CKB VSIG4 SORL1 GCNT2 PARK7 PGK1 SYF2 RPS23 CD69 TRIP11 PDXK APH1B IER5L ANKRD11 ARRDC3 MARCKS CLIC1 OLR1 WLS NPL NCKAP1L RGS1 TTR MCL1 SLC2A5 IFRD1 EIF5B RASL11A HSP90AA1 MANF PRPF38B SSR1 ARMH4 GYPC PPIB COX20 EID1 CEBPD TREM2 PLXDC1 RPS6 RPL23A RTTN CLTC SLC1A5 P4HA1 SLCO2B1 ABCC4 PLAT N4BP2L2 MT-CO1 HTRA1 DPP7 TMA7 ATP8B4 TTC14 NDUFB2 SERF2 TLN1 NDUFAB1 HLA-DMA MAGEH1 TM9SF3 PPA1 SUCNR1 ALAS1 RPL18A RBM39 CYBA RAB14 DYNLL1 CDKN1A RPL36AL RPS29 SCIN POGLUT3 H1-10 NDUFA1 RTRAF P4HB BSG AFF3 PHIP ARL5A SNRPB SIRAL2 ENTPD1 NCKAP5L IFI6 TSPAN31 CXCL8 COX7A2L HLA-DRB1 YWHAB SIRT7 GPM6B AKR1A1 IGSF6 COMT CSF2RA RPS20 GNB2 RBM25 GNPTAB HPSE C1QA SRGAP1 SMCO4 GIMAP7 DBI ATP6AP2 IGF1 TLR4 AIF1 LGALS3BP SYNDIG1 MRC1 TGOLN2 SARAF SPCS3 FFAR4 MLEC NDUFB1 ACY3 CCT3 DGKZ KLF6 EPB41L2 BST2 GLIPR1 PPT1 IFI30 DENND3 TUBA1B LRPAP1 RPS3A CCT5 MT-ND5 IRF2BP2 CITED4 ITGAM SLC35B1 SSR2 IFIT3 CTSZ SPP1 CX3CR1 ADGRG1 UQCRQ CTSS HOMER3 RPL10A NKTR CISD3 PRDX1 RPLP2 STK17A PRKDC STOM CALM1 BASP1 TNFSF13B SLC15A2 MYDGF JTB CCNI ALG5 TLR2 LMO4 CYBB CPVL PLPP1 PTMA GSTM3 IER2 DNAJB1 IFI44L ZFHX3
